Paper: PMC11340101 (part 2 of 3)
Source: Rummagene, which extracts columns of genes from supplementary tables. Genes are given as human symbols even where the study used another organism, and not in the table's order.

Column: 12943_2024_2083_MOESM3_ESM.xlsx-Spinocerebellar_ataxia-Target_Gene_IDs
Genes (141): ATXN1L, VDAC2, PLCB2, PSMD7, KCNC3, RELN, MCU, ATXN3L, PSMA2, MYOD1, PSMB5, PSMC1, NFYA, SLC1A6, FGF14, MAPK10, XBP1, BECN2, PSMB1, MAPK8, ITPR3, ADRM1, ITPR2, PSMC4, PIK3CB, PSMA5, PLCB4, PSMD12, GRM1, ATG2B, TBP, GRIN1, PSMA4, SPTBN2, SP1, GRIN2D, PSMD3, SLC25A31, ATG14, PIK3CA, PRKCB, KCND3, VDAC1, ULK1, PIK3R1, VDAC3, ATP2A1, BECN1, GRIN2B, PUM1, OMA1, PSMC2, BEAN1, VLDLR, PSMB7, PSMC3, GTF2B, RB1CC1, PSMA8, ATXN2L, PSMA1, PSMB6, PIK3R2, CYCS, TBPL1, PSMD6, RYR1, PSMC5, GRIA3, TRAF2, AKT2, PSMC6, PSMD14, AKT1, PSMA7, MAP3K5, PIK3CD, ATP2A3, PIK3R3, ATP2A2, WIPI1, AMBRA1, GRIN2C, AKT3, PSMD2, SEM1, PLCB3, ATXN2, PIK3C3, NRBF2, ATXN1, ATG2A, WIPI2, PSMB4, CIC, PSMB2, DAB1, ATXN10, TRPC3, SLC25A5, CACNA1A, ITPR1, PPIF, PLCB1, SLC25A6, PRKCG, AFG3L2, TWNK, PSMA3, RORA, RBPJ, PUM2, TBPL2, GRIN2A, PIK3R4, PDYN, ATG101, ATXN3, GRIN3B, GRIN3A, ATG13, GRIA2, GNAQ, SLC25A4, GRIA1, ULK2, PSMD9, PSMD11, MTOR, PRKCA, PSMD8, RBPJL, OPA1, ERN1, MAPK9, PSMA6, NOP56, PSMD4, KAT5, PSMD13, PSMD1

Column: 12943_2024_2083_MOESM3_ESM.xlsx-Spinocerebellar_ataxia-Target_Gene_Names
Genes (142): GRM1, SEM1, GRIN2C, ATXN2L, PSMD8, PLCB2, PUM1, GRIN1, WIPI2, PSMC5, GTF2B, MCU, MAPK9, PSMD13, PSMC1, KCND3, PLCB4, KAT5, GRIN3B, RBPJL, PUM2, ATG13, PSMC6, ATG101, ATG2B, PLCB1, PRKCG, AKT3, PSMA2, NRBF2, ATXN1L, TRAF2, VLDLR, PSMD14, PSMD4, PSMD6, SLC25A5, ITPR2, ULK1, PIK3CA, TBP, PRKCB, PSMA4, PIK3R2, ATXN1, ATP2A1, ATG2A, PSMB3, FGF14, ATXN10, GRIN2B, ITPR1, OMA1, GNAQ, PSMD12, PIK3CD, SLC25A31, MTOR, ATXN3, GRIN3A, PSMD9, ATG14, PIK3C3, PSMA1, CACNA1A, RBPJ, MAP3K5, ADRM1, GRIA2, MYOD1, PLCB3, PSMA8, PSMB4, SPTBN2, PSMB6, ATP2A2, PSMB2, DAB1, AMBRA1, OPA1, XBP1, PIK3CB, KCNC3, RORA, SLC1A6, NOP56, ULK2, PPIF, PSMC3, PSMD2, PRKCA, ERN1, AKT2, WIPI1, PIK3R4, ATXN3L, PSMB5, PSMD7, PSMA5, GRIN2D, SLC25A6, GRIA3, ATXN2, PSMC2, MAPK8, TRPC3, VDAC3, PSMB7, CYCS, TBPL2, PSMA3, RB1CC1, PSMD3, CIC, PSMD11, VDAC2, RELN, PSMB1, AKT1, GRIN2A, BEAN1, RYR1, GRIA1, PDYN, PSMA7, PIK3R3, PIK3R1, SP1, TWNK, BECN2, AFG3L2, TBPL1, PSMA6, ITPR3, PSMD1, NFYA, ATP2A3, PSMC4, BECN1, SLC25A4, MAPK10, VDAC1

Column: 12943_2024_2083_MOESM3_ESM.xlsx-C-type_lectin_receptor_signalin-Target_Gene_IDs
Genes (103): EGR2, RHOA, PAK1, NFATC4, IL10, CALM1, CLEC1B, CLEC4D, MAPK12, MAPK10, CLEC7A, RRAS, NLRP3, MAPK8, RAF1, MAPK1, AKT3, MAP3K14, KRAS, IL12A, CD209, MAPKAPK2, CCL17, LSP1, MAPK13, PPP3R2, NFATC1, RELA, STAT1, PPP3CA, IL6, CLEC6A, EGR3, MAPK14, NFATC2, IL17D, CYLD, JUN, NFKB1, PPP3CC, PPP3CB, CBLB, PTPN11, MAPK3, PPP3R1, CARD9, IL1B, NFKB2, ITPR3, KSR1, IRF9, CLEC4M, CALML4, CALM2, IRF1, BCL10, HRAS, CALML5, PIK3CA, STAT2, IL23A, PYCARD, ARHGEF12, SYK, SRC, IL2, MAPK11, CALML6, IKBKB, CLEC4E, NFKBIA, AKT1, CHUK, CASP8, ITPR1, MAPK9, NRAS, BCL3, CALML3, IKBKG, IKBKE, PIK3R2, PIK3R3, FCER1G, CCL22, CALM3, IL12B, PIK3R1, PLK3, MALT1, RELB, PIK3CD, MRAS, MDM2, PIK3CB, ITPR2, PTGS2, NFATC3, PRKCD, CASP1, RRAS2, AKT2, PLCG2

Column: 12943_2024_2083_MOESM3_ESM.xlsx-C-type_lectin_receptor_signalin-Target_Gene_Names
Genes (104): PYCARD, FCER1G, EGR3, CHUK, CLEC4D, KRAS, RRAS, NRAS, IRF1, CLEC4M, LSP1, CALML5, IKBKE, MAP3K14, STAT2, NFKBIA, PLCG2, MAPK3, PPP3CA, IL10, CALM3, JUN, ARHGEF12, STAT1, IL23A, RELB, CARD9, RHOA, IL17D, NFATC4, CLEC1B, PIK3R1, CD209, MAPKAPK2, EGR2, HRAS, PTPN11, CCL22, CALM1, CBLB, TNF, RAF1, PIK3R3, CALM2, CALML4, AKT3, BCL3, IKBKG, MDM2, RRAS2, PLK3, CLEC7A, CYLD, PIK3CB, PAK1, MAPK13, CLEC6A, PRKCD, AKT1, IL6, CASP1, ITPR1, SRC, CASP8, PTGS2, IL2, NFATC3, NFKB2, IL12B, AKT2, MAPK8, RELA, PIK3CD, MAPK10, IL12A, SYK, MAPK11, BCL10, PPP3CB, PPP3CC, KSR1, IKBKB, ITPR2, CCL17, MRAS, NFATC2, CALML3, CLEC4E, PIK3R2, NFATC1, MAPK12, MAPK1, MAPK9, MAPK14, IL1B, IRF9, ITPR3, NLRP3, CALML6, PIK3CA, MALT1, PPP3R1, PPP3R2, NFKB1

Column: 12943_2024_2083_MOESM3_ESM.xlsx-Sphingolipid_signaling_pathway-Target_Gene_IDs
Genes (118): OPRD1, PIK3R1, S1PR3, GAB2, PPP2R2B, DEGS1, GNA13, S1PR2, SMPD2, MAPK1, PLCB3, AKT2, BAX, RAC1, RAC2, SGPP1, PPP2R2A, PPP2R2C, PLCB2, ADORA3, AKT3, MAPK3, PRKCG, SGPL1, NOS3, KRAS, CERS1, TRAF2, BID, PLCB4, MAPK14, AKT1, ASAH2, CERS6, PLCB1, PPP2R2D, PLD2, S1PR4, PPP2CB, KNG1, PRKCA, ROCK2, NFKB1, PIK3R3, GNA12, RHOA, PRKCE, PIK3CB, FCER1G, PDPK1, HRAS, GNAI3, PPP2R3C, ADORA1, PRKCZ, SPTLC2, MAP3K5, MAPK11, ACER1, SMPD1, PPP2R5B, PPP2R1A, SPTLC1, CERS2, MAPK13, BCL2, PIK3R2, MAP2K2, DEGS2, BDKRB2, PLD1, PIK3CA, MS4A2, RELA, TP53, FCER1A, MAPK12, PPP2R5C, SPHK1, PPP2R1B, GNAI2, FYN, RAF1, GNAQ, PPP2R5D, TRADD, TNFRSF1A, GNAI1, PPP2R5E, MAP2K1, NRAS, SGMS2, PPP2R3B, RAC3, SPTLC3, MAPK9, S1PR5, ROCK1, SPHK2, PPP2R3A, ACER2, MAPK8, CERS3, PPP2CA, PTEN, CERS5, SGMS1, CERS4, CTSD, PRKCB, ABCC1, S1PR1, NSMAF, PPP2R5A, ASAH1, SGPP2, MAPK10, PIK3CD

Column: 12943_2024_2083_MOESM3_ESM.xlsx-Sphingolipid_signaling_pathway-Target_Gene_Names
Genes (119): BDKRB2, CERS3, PIK3R2, MS4A2, PLCB3, MAPK9, PLD1, MAPK8, PPP2R2B, PDPK1, ACER1, TRADD, OPRD1, PIK3CB, CERS6, PPP2R5A, SPHK2, PIK3CD, PPP2R1B, DEGS1, PTEN, FYN, S1PR1, BID, SGPP1, KNG1, ROCK2, SPTLC2, MAPK10, MAP3K5, GNA12, AKT1, PRKCB, RAC3, PPP2R3B, SGPP2, TRAF2, S1PR5, DEGS2, PLCB2, TNFRSF1A, S1PR4, RAC2, MAPK3, CERS4, PPP2R2C, PPP2R2D, ABCC1, MAPK14, MAPK1, CERS2, S1PR2, ASAH1, ROCK1, TP53, PIK3R3, PPP2R5B, GNAI1, MAPK11, PPP2CB, SPHK1, MAPK13, AKT3, PRKCZ, PPP2R3A, AKT2, PIK3R1, RAF1, SGPL1, PRKCE, RELA, SPTLC1, SGMS2, CTSD, GNAI3, BAX, NSMAF, MAP2K1, PPP2R5C, NFKB1, ASAH2, FCER1G, MAP2K2, GAB2, TNF, CERS5, SMPD1, FCER1A, NRAS, RAC1, PPP2R5E, PPP2R1A, PPP2R5D, SPTLC3, ADORA1, CERS1, GNA13, PPP2R2A, GNAQ, PPP2CA, KRAS, PLCB1, RHOA, GNAI2, ADORA3, HRAS, BCL2, ACER2, S1PR3, SGMS1, PLD2, MAPK12, PIK3CA, SMPD2, PLCB4, NOS3, PRKCA, PRKCG, PPP2R3C

Column: 12943_2024_2083_MOESM3_ESM.xlsx-mTOR_signaling_pathway-Target_Gene_IDs
Genes (151): MIOS, WNT2, WNT1, EIF4E2, PRKCG, ATP6V1B1, RHOA, WNT8A, WNT10B, CAB39, LRP6, STRADB, FZD6, WNT7B, RICTOR, FZD8, PIK3CA, ATP6V1D, LPIN3, PRKAA2, RPS6KA6, ATP6V1A, MAPKAP1, EIF4E, RRAGB, TTI1, RNF152, WNT3A, WNT9A, CASTOR1, WNT9B, DVL1, LPIN2, SGK1, WNT5A, LAMTOR4, ATP6V1C2, CHUK, MTOR, EIF4E1B, PIK3CB, SLC7A5, ATP6V1H, ATP6V1C1, PRKCA, WNT8B, FZD5, LAMTOR2, KRAS, FZD2, DEPDC5, DDIT4, FNIP2, EIF4EBP1, SEC13, SOS1, SESN2, STRADA, ATP6V1G1, SLC3A2, FZD7, RAF1, WDR24, PRKAA1, PIK3R3, ULK1, ATP6V1F, GSK3B, PIK3R1, MAP2K2, TNFRSF1A, RPS6KB2, FZD3, RRAGC, RRAGA, NPRL2, HRAS, FZD9, GRB10, PDPK1, WNT2B, WNT11, RHEB, INSR, TSC2, EIF4B, MAPK3, WNT4, TSC1, CLIP1, PRKCB, MLST8, AKT3, LAMTOR3, SEH1L, FLCN, WNT6, ULK2, RPS6KB1, PIK3R2, ATP6V1E2, DVL3, ATP6V1G3, SKP2, CAB39L, IGF1R, MAP2K1, WNT3, ATP6V1B2, BRAF, IRS1, LPIN1, NRAS, CASTOR2, WDR59, LAMTOR5, INS, FZD1, LAMTOR1, DVL2, STK11, RPS6KA1, SOS2, FZD4, IGF1, GRB2, RRAGD, PRR5, NPRL3, RPS6, WNT7A, PIK3CD, AKT1, TELO2, WNT10A, PTEN, FNIP1, SLC38A9, DEPTOR, LRP5, RPS6KA3, AKT2, FZD10, MAPK1, RPTOR, RPS6KA2, ATP6V1E1, WNT16, AKT1S1, WNT5B, IKBKB

Column: 12943_2024_2083_MOESM3_ESM.xlsx-mTOR_signaling_pathway-Target_Gene_Names
Genes (154): PRKCB, TELO2, CAB39, SOS2, DVL1, EIF4E, AKT2, STRADB, FZD5, RRAGC, ATP6V1E2, ULK1, RPS6KA6, EIF4E1B, WNT5A, TSC1, RPS6KB1, ATP6V1G2, PRKAA1, FZD6, PIK3CA, RPS6KA1, PIK3CB, LRP5, WNT7A, EIF4E2, LAMTOR3, RRAGB, CAB39L, RHOA, PIK3R1, FZD2, LRP6, MAP2K2, CHUK, LPIN2, MAPK1, FNIP1, DDIT4, RAF1, FZD4, WDR24, HRAS, STRADA, WNT6, SOS1, AKT3, NPRL2, ATP6V1B2, LPIN3, STK11, DVL3, WNT10A, ATP6V1G1, ATP6V1A, CLIP1, CASTOR1, FZD1, RNF152, DVL2, AKT1S1, DEPTOR, IKBKB, WNT8B, MIOS, WDR59, MAPKAP1, MLST8, RPS6KA3, WNT2, RPTOR, WNT1, RPS6, SLC3A2, WNT7B, ULK2, ATP6V1B1, NRAS, PRKCG, ATP6V1E1, FZD8, PDPK1, FZD3, BRAF, FLCN, ATP6V1G3, WNT9B, DEPDC5, SKP2, RICTOR, RPS6KA2, ATP6V1C1, GRB10, ATP6V1D, WNT8A, RHEB, LAMTOR2, WNT5B, NPRL3, SEC13, SEH1L, EIF4B, PIK3R3, PRKAA2, LAMTOR4, LAMTOR1, WNT4, CASTOR2, PIK3R2, TTI1, ATP6V1H, IGF1R, WNT3A, RRAGD, TBC1D7, IGF1, PTEN, MAPK3, TNF, PRKCA, WNT10B, SLC38A9, ATP6V1F, FZD7, LPIN1, TNFRSF1A, WNT9A, WNT2B, PRR5, SLC7A5, RPS6KB2, GRB2, WNT16, TSC2, LAMTOR5, RRAGA, GSK3B, SESN2, MTOR, IRS1, AKT1, PIK3CD, EIF4EBP1, MAP2K1, KRAS, INS, WNT11, FNIP2, INSR, ATP6V1C2, FZD10, WNT3, FZD9, SGK1

Column: 12943_2024_2083_MOESM3_ESM.xlsx-Coronavirus_disease_-_COVID-19-Target_Gene_IDs
Genes (227): RPL19, IFNA13, RPL22, IFNA2, CASP1, RPL36, RPLP2, RPL32, STAT2, RPL35A, MAPK12, C5AR1, JAK1, RPS5, C1S, RPL13, RPL35, RPL31, RPL9, IFNA10, IL2, RPS3, MMP1, CHUK, JUN, RPL10A, RPL18, RPL26, RPL22L1, RPS16, NFKBIB, ADAM17, RPL4, TRAF6, IFNA1, RPL36AL, IFNA8, C1R, PLCG1, TAB2, RPL12, IL12A, PRKCB, NFKBIA, RPL3L, TBK1, MAPK13, RPS3A, RPL39, RPL41, RPS9, MAPK3, CXCL8, RSL24D1, AGTR1, PIK3R2, IRAK1, MYD88, MAVS, RPL7A, IFNA21, PLCG2, STAT1, RPS12, RPL23A, RPS24, RPS21, RPL5, EGFR, MAPK1, RPL28, RPS27, RPS28, PIK3CA, PRKCA, IFNAR2, IRF9, SYK, CFD, C1QB, RELA, FGA, RPS13, ADAR, RPS23, C7, RPS25, RPL21, RPS27L, F2, RIGI, ISG15, CXCL10, TLR2, NRP1, RPL37, RPL14, C4B, FGB, RPL3, RPS29, RPS27A, TYK2, EIF2AK2, RPS15A, SELP, OAS2, NLRP3, RPL23, RPS14, CGAS, TMPRSS2, RPL10L, VWF, TLR7, PIK3R1, RPSA, RPL6, RPS20, IKBKB, RPS4Y1, RPL36A-HNRNPH2, RPS11, C3, C9, PIK3CD, RPL17-C18orf32, MAPK8, MMP3, MAPK10, IFNA7, RPL17, F13B, F13A1, RPS10, TLR4, ACE2, IL1B, RPL18A, RPL38, IL6, IFNB1, RPS7, IFNA4, IRF3, MAPK11, IL12B, RPL26L1, RPL34, IL6ST, RPLP1, CCL2, RPS17, CSF3, IKBKE, IKBKG, MAPK14, C3AR1, RPL24, PRKCG, IFNA16, C8A, RPS15, RPS19, MASP2, IFNAR1, C8B, HBEGF, MASP1, C2, IFIH1, MX2, STAT3, RPL37A, NFKB1, C6, RPL8, RPS2, PIK3R3, RPL29, IRAK4, FGG, MX1, IFNA14, FCGR2A, RPL27A, RPS10-NUDT3, CSF2, RPL13A, RPS8, IL6R, UBA52, FOS, RPS4Y2, STING1, OAS3, TNFRSF1A, OAS1, RPS26, MAPK9, FAU, RPL30, ACE, CYBB, IFNA5, IFNA6, C5, MAS1, RPL27, MAP3K7, TLR8, RPL36A, TRAF3, RPL11, MBL2, PIK3CB, IFNA17, C1QA, RPS6, C1QC, RPL15, RPL10, RPS4X, RPLP0, TLR3, RPL7, C8G

Column: 12943_2024_2083_MOESM3_ESM.xlsx-Coronavirus_disease_-_COVID-19-Target_Gene_Names
Genes (231): RPL39, MAPK14, IFNAR2, IFNB1, FAU, MAPK12, MAPK9, MYD88, IFNA13, TRAF6, RPL22L1, IFNA14, CCL2, CASP1, RELA, FGB, TAB2, IRF3, RPS27A, RPS6, TMPRSS2, RPL24, RPLP2, RPL10A, STAT1, RPS15A, TYK2, RPL31, MAPK8, RPL13, PRKCA, TLR3, RPL18A, RPL13A, C9, CGAS, PRKCG, CXCL8, RPS3A, RPS20, IFNA2, RIGI, ACE2, AGTR1, EIF2AK2, PIK3R3, RPL6, MASP2, RPL36A-HNRNPH2, RPL11, RPS18, RPL12, CFB, RPL27A, C5, RPS27, FOS, TLR7, RPS23, RPL36A, RPS27L, CFD, NFKB1, TLR4, ACE, RSL24D1, RPS2, F2, RPS9, SYK, IFNA1, MMP1, RPL26, FCGR2A, C2, IRF9, RPS8, RPL14, FGA, RPL19, RPS7, IL12B, IL2, RPL34, CSF3, C3, IFNA5, ISG15, MMP3, C3AR1, C6, C1R, MAVS, RPL23A, IKBKG, RPL35A, JAK1, IFNA10, RPS25, RPL7, RPL36, RPS14, C5AR1, RPS12, F13A1, RPS21, IL6R, TNFRSF1A, MX1, F13B, RPLP0, RPL3, RPS4Y1, JUN, NFKBIB, NFKBIA, IKBKE, RPS11, PLCG2, EGFR, MBL2, RPL23, C1QC, RPL32, STAT3, MASP1, RPS4Y2, TRAF3, TLR2, IL1B, RPL8, MAPK1, CSF2, IFNAR1, IL6ST, PIK3CA, OAS2, RPL22, C8A, RPL41, C8G, RPS15, RPL17, IRAK4, PRKCB, RPL28, MAPK10, IFNA16, IFNA7, PIK3R2, MAPK11, PIK3CD, TLR8, CXCL10, C8B, C1QA, C1S, OAS1, HBEGF, MAP3K7, STING1, RPL37A, RPL5, RPL10L, MAS1, RPL30, MAPK13, RPL38, RPS3, PLCG1, IFIH1, PIK3R1, C7, RPL15, RPL21, RPL3L, RPL35, RPS24, RPS28, RPLP1, OAS3, TNF, RPS5, RPSA, NRP1, RPL4, IL12A, IL6, RPL26L1, RPS10-NUDT3, RPL10, RPS29, UBA52, IRAK1, PIK3CB, VWF, C1QB, RPS10, RPL37, RPS26, MX2, C4B, RPL27, RPS19, CYBB, CHUK, RPL17-C18orf32, IFNA6, RPS4X, SELP, RPS13, RPL7A, RPL9, STAT2, RPS17, TBK1, FGG, C4A, IFNA21, RPL18, IFNA8, RPL29, MAPK3, IFNA4, RPS16, IFNA17, RPL36AL, NLRP3, IKBKB, ADAR, ADAM17

Column: 12943_2024_2083_MOESM3_ESM.xlsx-Breast_cancer-Target_Gene_IDs; 12943_2024_2083_MOESM3_ESM.xlsx-Breast_cancer-Target_Gene_Names
Genes (147): PIK3CB, IGF1, CDK6, EGF, TNFSF11, WNT9A, HEYL, FGF4, AKT3, WNT7B, APC, GADD45A, BRAF, WNT9B, WNT3A, DVL2, PTEN, NOTCH2, MAP2K2, FZD5, NOTCH4, MAPK1, DLL1, FGF1, FGF21, ERBB2, FGF17, PGR, NOTCH3, GSK3B, SP1, CTNNB1, HRAS, CSNK1A1, FZD1, WNT2B, WNT2, WNT10B, CCND1, RPS6KB1, MTOR, AXIN2, LEF1, FRAT1, LRP6, PIK3R1, TCF7L2, RAF1, AKT1, PIK3CA, POLK, TCF7L1, FGF3, FGF10, MAP2K1, WNT4, SHC1, NRAS, FLT4, HES5, FZD7, FGF20, NOTCH1, EGFR, SOS2, CDK4, FGF5, DLL4, RB1, BAK1, TCF7, DDB2, JUN, SHC4, E2F1, DVL1, IGF1R, FOS, SHC3, GADD45B, HEY2, NCOA1, MYC, WNT5B, JAG2, FZD10, RPS6KB2, WNT3, WNT5A, MAPK3, CSNK1A1L, KRAS, FGF8, JAG1, FZD6, FGF2, WNT16, FGF7, E2F2, FGF16, E2F3, NFKB2, WNT7A, WNT8A, BRCA1, WNT6, FGFR1, SHC2, FGF19, PIK3R2, DLL3, FGF6, GADD45G, FGF18, ARAF, ESR1, PIK3R3, AXIN1, FGF9, CDKN1A, PIK3CD, APC2, WNT8B, FZD8, FGF22, WNT10A, FZD3, FZD9, KIT, TP53, FRAT2, GRB2, SOS1, HEY1, FZD2, HES1, NCOA3, BRCA2, FGF23, ESR2, DVL3, AKT2, FZD4, WNT1, LRP5, WNT11, BAX

Column: 12943_2024_2083_MOESM3_ESM.xlsx-Human_papillomavirus_infection-Target_Gene_IDs
Genes (327): NHERF1, NOTCH2, WNT2, DVL1, TCF7, TUBG2, FASLG, CREB1, ATP6V1G3, FZD1, CDKN1B, ITGA7, PPP2R3A, MDM2, HEY1, RB1, FZD4, PSMC1, IFNA14, TBPL2, HES2, KRAS, TP53, THBS3, GNAS, LAMC2, WNT10A, CHAD, IFNAR2, E2F1, FZD6, WNT6, LAMA2, IKBKE, PDGFRB, LFNG, TNR, TLR3, TNC, STAT2, WNT16, IFNA8, OASL, DLG1, CREB3L4, COL2A1, MAP2K1, WNT8A, BCAP31, FZD5, ITGA6, MAML1, TBPL1, COL1A2, GSK3B, THBS1, HLA-G, ATP6V1G1, RELN, NOTCH3, TNN, HDAC2, CCNA2, FZD7, TADA3, BAX, PIK3CA, IFNA1, ATM, FADD, HEY2, STAT1, CSNK1A1L, ATP6V1C2, ATP6V0A4, IFNA5, MAML3, PARD6A, PALS1, CASP3, BAD, FOXO1, CHD4, VWF, SOS2, HEYL, IFNAR1, PTGS2, PIK3R1, DVL2, PPP2R2A, COL4A4, DVL3, MAML2, TNXB, ITGA11, TCF7L1, IFNA10, PTGER4, IKBKG, ATP6V1D, HLA-E, HES1, HLA-A, ATP6V0E2, CREB3L2, WNT3A, MTOR, ATP6V0D2, COL6A2, PPP2R2C, WNT4, LAMC3, PPP2R5A, CHUK, PPP2R2B, IFNA16, WNT2B, RAF1, PRKACB, COL6A1, ITGA10, MAP2K2, PPP2R2D, IFNA4, WNT5A, PPP2R3C, ATP6V0D1, CCNE1, AKT3, MAPK3, ITGB6, EGF, APC, ATP6V1F, AKT1, NFX1, WNT8B, RBPJ, RHEB, IFNA17, RPS6KB2, PPP2R1A, ITGB7, ATP6V1B2, FZD8, WNT7B, VTN, IFNA21, RBPJL, LAMB3, CDKN1A, FZD10, COL4A1, COL6A5, ATP6V0B, IFNA6, ISG15, HES4, DLG2, LLGL2, WNT7A, LAMB1, PARD6G, TNFRSF1A, MX2, WNT1, LAMA3, IKBKB, PTEN, ITGB1, TBP, SCRIB, TRADD, VEGFA, FAS, TICAM1, CTNNB1, CREB3L3, NOTCH1, ATP6V1A, CCNE2, RBL2, AXIN2, RPS6KB1, PARD3, ATP6V0E1, CDC42, PKM, COL4A2, ATP6V1B1, ATP6V0C, EP300, WNT10B, UBR4, LAMB2, ITGA8, NRAS, PPP2R1B, EGFR, PPP2R3B, AKT2, FN1, RFNG, ITGA1, ITGB5, APC2, NOTCH4, GRB2, IFNA2, TSC2, CCND2, ITGA3, PTK2, TSC1, SOS1, HES6, IFNA7, PPP2R5D, ITGA9, MFNG, CCND1, ITGA4, TCIRG1, LAMC1, LAMA1, ITGA2B, CSNK1A1, PIK3CB, EIF4EBP1, CDK4, ITGB4, HES7, ATP6V0A2, COL6A3, LLGL1, IFNB1, COL9A3, COL6A6, COL4A3, HES5, IBSP, SPP1, LAMB4, WNT11, FZD2, PXN, PARD6B, PRKCZ, CCNA1, PATJ, ATR, HES3, TBK1, HLA-C, ATP6V1E1, JAK1, PRKACA, CREB3, RELA, ITGAV, PSEN1, THBS4, ATP6V1C1, TUBG1, COL9A2, AXIN1, PIK3R2, ATP6V0A1, THBS2, IRF9, WNT3, DLG3, ITGA5, CREBBP, WNT9B, PIK3CD, MAPK1, FZD3, CREB5, FZD9, PRKACG, EIF2AK2, HRAS, TYK2, PPP2R5C, COL4A6, JAG1, TCF7L2, RBL1, HDAC1, CDK6, CREB3L1, PPP2R5B, BAK1, CCND3, LAMA5, LAMA4, MAGI1, ATP6AP1, PPP2R5E, COMP, TRAF3, CDK2, NFKB1, CRB3, TERT, PPP2CB, MX1, PRKCI, CASP8, IRF1, ATP6V1H, PPP2CA, IRF3, WNT9A, ITGB8, COL1A1, PIK3R3, COL9A1, ITGA2, IFNA13, ITGB3, WNT5B, ATP6V1E2, COL4A5, UBE3A

Column: 12943_2024_2083_MOESM3_ESM.xlsx-Human_papillomavirus_infection-Target_Gene_Names
Genes (331): ITGB8, ATP6V0C, LAMA3, HES1, IFNA4, PARD3, TCF7L1, PRKACA, CDKN1A, LFNG, PIK3CB, PRKCI, AKT2, CDKN1B, LAMA1, IFNA5, GSK3B, AKT1, RFNG, FASLG, COL6A6, IKBKB, APC, TNF, PSMC1, PIK3R3, AXIN1, WNT7A, COL4A5, BAD, TICAM1, PPP2R2B, TBPL1, IFNA7, TNC, MFNG, HLA-A, MDM2, NOTCH4, VWF, WNT2, RPS6KB2, MAPK1, MAML3, ATP6V1C1, IFNAR1, THBS2, ITGB5, CREB3L2, TCF7L2, FZD1, TNR, IRF1, ITGB1, PPP2CA, ATP6V1E1, EGF, PPP2R2D, PSEN1, IBSP, DLG1, CDC42, HLA-E, ATP6V0E1, IFNB1, TADA3, ITGA5, PRKCZ, CDK4, STAT2, CCNA2, LAMC2, HDAC1, PPP2R2A, CREB3L4, LLGL1, FZD3, THBS1, HES6, TNXB, PTEN, CASP3, TSC1, ATM, COL9A3, TSC2, ATP6V1B2, MTOR, PPP2R1B, COL4A3, WNT10B, RELN, HLA-F, HES2, PARD6B, CCNA1, BAX, FZD10, COL2A1, TP53, TBP, ATP6V0A2, EGFR, PXN, TNFRSF1A, HLA-C, CCNE2, DVL2, COL6A2, PPP2R5C, TCIRG1, TUBG1, WNT16, PRKACG, RBPJL, CDK6, ITGA8, MX2, WNT10A, RELA, PPP2CB, ITGA11, RHEB, WNT4, CASP8, DVL1, WNT6, COL4A4, LAMC1, CDK2, WNT9A, UBR4, FZD9, IFNA6, HES4, PPP2R5D, ITGA6, PPP2R1A, PTGS2, HEYL, ATP6V0D1, AKT3, COL4A6, VEGFA, ITGA1, FZD5, HLA-B, PPP2R5E, ATP6V1C2, ATP6V0A4, IKBKE, IRF3, TUBG2, IFNA17, GRB2, VTN, CHUK, CREB3, FZD2, EP300, NFX1, PRKACB, OASL, LAMB2, ATP6V0E2, PALS1, LAMA2, COL4A1, HEY1, PPP2R5B, ATP6V1H, WNT9B, ITGA4, ATP6V1A, MX1, PIK3CD, PIK3R2, TLR3, SPP1, UBE3A, CREB1, LAMB4, HES3, TCF7, TNN, FZD4, ITGA2B, ITGA7, RPS6KB1, CCNE1, IKBKG, COMP, ISG15, ATP6V1E2, FZD6, PPP2R5A, IFNAR2, IFNA1, ITGB4, WNT11, COL6A3, PARD6A, PIK3R1, COL9A2, PDGFRB, WNT1, CSNK1A1, TRAF3, IFNA16, TERT, MAML1, WNT3A, WNT5A, E2F1, LAMC3, ATP6V1G3, HLA-G, TBPL2, PPP2R2C, ATP6V1G1, WNT2B, KRAS, SOS2, DLG3, CRB3, PPP2R3A, HES7, RAF1, STAT1, PIK3CA, ATP6V0D2, CREBBP, IFNA10, ITGB7, PTGER4, CHD4, THBS4, ITGA2, MAPK3, IFNA21, FOXO1, WNT8A, NOTCH2, EIF2AK2, WNT8B, SCRIB, PPP2R3B, DVL3, NRAS, AXIN2, CHAD, DLG2, MAP2K2, GNAS, COL1A2, TYK2, FZD7, JAK1, LAMA5, COL9A1, ATP6V1B1, CSNK1A1L, CREB3L3, CCND2, PARD6G, CCND3, SOS1, HES5, ITGB3, APC2, ATP6V0A1, IFNA2, ITGA9, IFNA14, HDAC2, WNT5B, HRAS, ITGAV, COL6A1, ITGA10, FAS, LAMB3, MAP2K1, RBL2, MAML2, COL6A5, IFNA8, JAG1, BCAP31, NOTCH3, LAMB1, RBL1, PATJ, NFKB1, LLGL2, CREB3L1, BAK1, WNT3, LAMA4, CCND1, PKM, WNT7B, PPP2R3C, COL4A2, IRF9, MAGI1, COL1A1, HEY2, TRADD, TBK1, ATP6V1G2, FN1, CTNNB1, PTK2, ATP6V0B, EIF4EBP1, ATP6AP1, RB1, CREB5, ITGA3, NOTCH1, ATR, ITGB6, FADD, ATP6V1F, THBS3, IFNA13, FZD8, NHERF1, ATP6V1D, RBPJ

Column: 12943_2024_2083_MOESM3_ESM.xlsx-MAPK_signaling_pathway-Target_Gene_IDs
Genes (293): NGF, IRAK1, PRKACB, MAPK9, FGF7, VEGFC, PPM1B, RAC3, MAP3K8, PPP3R2, TRAF6, MYC, MAPKAPK3, DUSP7, PPP3CB, HSPA1B, MAP4K4, MAPK7, RAC2, HSPA1L, FLT4, MAPK8, MAP3K12, MAP4K3, DUSP10, RPS6KA5, RAF1, PLA2G4F, MAP3K4, CD14, PRKCG, CACNA1I, TGFBR1, NTRK2, CACNA1B, FLNC, PDGFRA, DUSP2, NFKB1, RASGRP1, PLA2G4A, NTRK1, GRB2, CACNG6, PRKACA, MAPK14, VEGFB, RASGRP4, MAP3K3, CACNA1G, FGF22, ANGPT4, IGF2, CACNA1E, PLA2G4D, FLT3, FGF16, PLA2G4C, TRAF2, CACNB3, NLK, PPP5C, EFNA4, MAP2K1, CACNA1F, IKBKG, MAP3K14, KITLG, PPM1A, FGF17, AKT2, SOS1, CACNG1, MAP3K20, RPS6KA4, FOS, IKBKB, ECSIT, TAB2, MAPK8IP3, RAPGEF2, MAP2K2, ERBB3, FGF20, STK4, VEGFA, HSPA2, JUND, CACNA1D, PLA2G4E, PLA2G4B, EFNA1, MYD88, BDNF, FGF8, MAP3K13, STMN1, ERBB4, JMJD7-PLA2G4B, CACNG2, MAP3K11, FGFR1, LAMTOR3, MAPK12, CACNB2, CACNA2D4, FGF2, MAPT, MAP2K6, PAK2, HSPA8, CACNA1H, RPS6KA6, IGF1, DUSP8, RASGRP3, KDR, RAP1B, MAPKAPK2, NFATC1, FGF6, HSPA1A, CASP3, PDGFC, INS, DUSP6, RELB, ARAF, MAPK11, EPHA2, PTPN5, DAXX, FGFR4, MAX, FLT3LG, CDC42, SRF, MAPK3, NFATC3, TP53, HGF, NRAS, PPP3CC, FGF9, GNA12, GADD45G, CHUK, GADD45A, CSF1, FGF18, EREG, RRAS, PGF, CACNA2D1, HSPB1, RAC1, IL1A, FGF5, FGF3, BRAF, PRKACG, NTF4, PDGFB, MAP3K2, PPP3CA, ARRB2, MAPKAPK5, RASGRF1, TGFBR2, CACNG5, TRADD, MAP2K4, DUSP4, ELK4, DUSP5, MAP2K5, PAK1, DUSP16, PPP3R1, INSR, CSF1R, PDGFD, RASGRF2, FGF1, MAPK8IP1, TAB1, ELK1, PDGFA, NTF3, TEK, MEF2C, FLNB, KRAS, CACNA2D2, TGFB2, ANGPT1, MECOM, MAP2K7, GADD45B, CACNB1, EGFR, DUSP3, CACNA1C, RELA, SOS2, CACNG4, MAP4K1, FLNA, PTPN7, NR4A1, TGFB3, DUSP1, HSPA6, AREG, FGF4, CACNB4, CDC25B, AKT1, MAP3K1, ARRB1, FGF23, TAOK1, RRAS2, CACNA1S, NGFR, MAPK1, DUSP9, TNFRSF1A, MAPK8IP2, FLT1, RPS6KA1, CACNA1A, IL1R1, FGF21, TGFA, ATF2, DDIT3, MAPK10, CACNG3, CACNG8, RASGRP2, PTPRR, MRAS, MAP3K5, NF1, CACNA2D3, MAP3K6, ERBB2, PDGFRB, GNG12, EFNA3, RAP1A, TAOK2, STK3, MAPK13, MAP2K3, CRKL, EFNA2, NFKB2, EFNA5, FGF10, RPS6KA3, IL1RAP, FAS, IL1B, PRKCB, FGFR3, MET, MAP4K2, ANGPT2, CRK, EGF, CACNG7, MAP3K7, MKNK1, HRAS, FASLG, MKNK2, IRAK4, KIT, RASA1, RPS6KA2, AKT3, TGFB1, ATF4, TAOK3, IGF1R, FGF19, VEGFD, FGFR2, RASA2, PRKCA, JUN

Column: 12943_2024_2083_MOESM3_ESM.xlsx-MAPK_signaling_pathway-Target_Gene_Names
Genes (294): MAPK8IP2, PTPRR, TRADD, EFNA5, DUSP2, MAP2K3, IL1R1, ARRB1, ANGPT1, CSF1R, PRKCA, FGF4, CACNA2D3, PDGFRB, PLA2G4F, FLNA, MAP3K11, IRAK1, IGF1, PLA2G4B, EFNA2, ATF2, CACNG6, DUSP10, CACNA1C, AKT1, NGF, MKNK2, IL1A, TAB2, FGF17, FGF9, MAX, RRAS, MAPK11, MYD88, MAP3K1, FGF20, AKT2, HSPA1L, MECOM, EREG, CDC25B, FGF16, RASGRF2, MAP4K3, RAC3, FGF10, RAF1, STK3, MAPK9, RASGRP2, NTF4, HSPB1, CACNA1D, JUND, NFKB2, FGF1, TEK, VEGFC, CACNB3, INS, CACNG3, RPS6KA6, PGF, FGF8, RPS6KA1, TAB1, CACNA1E, PPP3CC, MAP2K7, MAP3K20, NF1, CACNG1, PTPN7, RAPGEF2, KITLG, KRAS, MAPK8IP1, MAPK7, MAPT, CDC42, HSPA6, HRAS, TRAF6, FGF7, RPS6KA3, MAP4K4, GADD45G, NTRK1, EGF, RASA1, PPP3CA, NGFR, RASGRP4, LAMTOR3, RASA2, FASLG, MAP3K6, PPP3R1, PDGFA, CSF1, MAP3K8, CACNA1G, TGFBR2, MAP4K1, STMN1, RRAS2, TGFA, MAPKAPK2, VEGFD, VEGFA, MAP2K6, ANGPT4, EFNA4, FLNB, MEF2C, PLA2G4C, MAP3K3, PRKCB, AREG, DUSP9, EGFR, BDNF, FGFR4, CACNA1I, HSPA1B, STK4, INSR, PDGFC, KDR, CACNA2D2, FGF19, PPP3CB, MAP2K1, IRAK4, FLT3, MAP3K4, PPP3R2, DUSP1, PAK1, RELA, FGF3, MKNK1, MYC, CASP3, TGFB2, RELB, TAOK2, IKBKG, TNF, ARRB2, EFNA1, PRKCG, MAPKAPK3, RPS6KA4, CACNA1F, FOS, TP53, TGFB1, RAC2, PDGFRA, GNG12, NFATC1, NR4A1, HSPA8, FLT4, DUSP16, DUSP3, CACNA1S, TNFRSF1A, SRF, GADD45A, PPP5C, AKT3, PRKACG, TAOK3, MET, MAPKAPK5, MAP2K5, CACNA1B, DUSP4, CACNA1A, MAP3K13, CACNG4, MAP3K14, EPHA2, NFKB1, DUSP7, FGFR2, PLA2G4E, CACNA1H, IKBKB, ELK1, MAP3K5, SOS1, HSPA2, CACNA2D4, GADD45B, FLT1, MAPK8IP3, MAP3K7, MAP3K2, FGF22, MAP3K12, PDGFD, NFATC3, RAC1, MAPK13, TGFBR1, RASGRP1, HGF, FGFR1, RASGRP3, IL1RAP, JUN, CACNG5, FGF23, FGF2, MAP2K2, PAK2, PDGFB, VEGFB, TRAF2, PPM1A, IL1B, EFNA3, FLNC, CRKL, TGFB3, NTRK2, RAP1B, PRKACA, CACNG2, FGF18, JMJD7-PLA2G4B, IGF1R, PPM1B, CACNB2, MAP4K2, HSPA1A, ERBB4, CACNA2D1, NTF3, DUSP5, DAXX, CD14, NRAS, FGF5, FGF21, CACNB4, MAPK14, FGFR3, ERBB3, SOS2, GRB2, MAPK10, PLA2G4D, ANGPT2, MAPK3, DUSP8, IGF2, MRAS, GNA12, RPS6KA5, RPS6KA2, CHUK, PRKACB, KIT, MAPK8, NLK, MAPK1, ARAF, FAS, FGF6, DDIT3, MAPK12, ERBB2, PTPN5, CRK, ELK4, CACNG7, RASGRF1, PLA2G4A, CACNB1, FLT3LG, ECSIT, RAP1A, TAOK1, BRAF, CACNG8, DUSP6, MAP2K4, ATF4

Column: 12943_2024_2083_MOESM3_ESM.xlsx-Shigellosis-Target_Gene_IDs
Genes (245): PLCB4, PIK3CA, TECPR1, TNIP1, H3C14, RRAGD, UBC, RPTOR, CASP4, RELA, RRAGC, CALCOCO2, ACTR3, BAX, MYL10, CUL1, SHARPIN, PLCB1, TIFA, WIPI1, BCL2L1, UBA52, AKT1S1, MYL5, H3C1, ATG14, IKBKG, H3C11, PFN4, FOXO6, BCL2, PLCB2, ARPC4, BECN1, EGFR, CD14, PLCD4, CYTH1, MALT1, PLCE1, UBE2V2, H3-4, GABARAPL2, GABARAPL1, PLCD1, ITPR3, FOXO1, PFN3, MYL2, H3C3, VDAC1, AKT2, DOCK1, FOXO4, PIK3R3, SEPTIN3, MYL11, PRKCE, WASF2, RHOA, UBE2D2, H3C10, NFKBIB, NLRP3, UBE2NL, TLN1, TRAF5, HK1, SEPTIN11, RPS6KB2, MYD88, WASL, ACTN1, NFKB1, MAPK9, FNBP1, U2AF1L4, PRKCD, IFNB1, H3C13, H3-3A, SRC, MAPK13, ITGB1, ACTN4, CYCS, MYL12A, TLR5, IKBKB, TNFRSF1A, MYL9, MYL7, MYL12B, ACTR3B, ATM, H3-3B, ELMO1, STING1, VCL, SEPTIN7, ARF6, ACTB, GABARAP, PLCZ1, SQSTM1, RBCK1, MAPK12, CXCL8, UBE2D1, SEPTIN6, BCAR1, MAPK1, H3C15, GSK3A, WASF1, AKT3, PYCARD, NOD1, TAB2, PIK3R2, CHUK, RNF31, SEPTIN12, H3C12, PTK2, TRAF6, PRKCQ, H3C4, RPS6KA5, RRAGA, AKT1, MAPK8, TLN2, CSF2, ACTG1, ELMO2, SEPTIN8, ARPC3, CGAS, PXN, GLMN, ATG12, TAB3, BTRC, MAPK10, GSK3B, MAPK14, MTOR, HKDC1, ITGA5, ARPC1A, CAPNS1, CASP1, HK3, ITPR2, ACTR3C, BCL10, CAPN1, CCL5, H3C7, MAPK11, FNBP1L, PIK3R4, MAP3K7, HCLS1, CD44, IL1R1, LOC102724594, H3C8, UBE2D3, ILK, ATG5, IL18, BNIP3, RAC1, PLCG1, ROCK1, PIK3R1, CYTH3, MDM2, PIK3CD, RIPK1, CAST, RPS27A, PFN1, PIK3CB, H3C6, CDC42, PPID, TAB1, PLCD3, TBK1, SEPTIN9, CYTH4, IL1B, NFKBIA, H3-5, RRAGB, NLRC4, ATG16L1, ARPC1B, CAPN2, NAIP, ACTR2, ROCK2, ARF1, C3, TRAF2, UBE2D4, ARHGEF2, H3C2, ARPC5, SEPTIN2, DIAPH1, MAPK3, ARPC5L, JUN, CRK, TP53, FBXW11, UBE2V1, HK2, PLCB3, IRF3, FOXO3, RBX1, CYTH2, SKP1, ITPR1, WIPI2, PFN2, RPS6KB1, RIPK2, ARPC2, CBX3, PIK3C3, UBB, BECN2, PLCG2, CTTN, UBE2N, U2AF1, CRKL, TLR4, TRADD

Column: 12943_2024_2083_MOESM3_ESM.xlsx-Shigellosis-Target_Gene_Names
Genes (246): FBXW11, H3-5, FOXO3, MTOR, ATG12, TLN1, ARPC3, PFN2, CBX3, MAPK3, CCL5, SEPTIN8, RIPK2, C3, PFN4, PFN1, ACTR3, MAPK13, TRAF2, ATG16L1, TAB1, CALCOCO2, H3C15, PIK3R3, H3C3, ELMO1, WIPI2, SHARPIN, CDC42, PLCB3, GSK3A, PLCG2, IL1R1, RAC1, MAPK10, PLCD4, ARPC5, CRKL, ITPR2, NLRC4, TNIP1, UBE2N, H3C14, TNFRSF1A, PTK2, ELMO2, MYL7, MAPK1, TLR4, ARF1, RHOA, HK3, GABARAPL2, MAP3K7, FOXO4, CTTN, TIFA, ACTN1, TAB2, CYTH3, STING1, ACTR3B, FNBP1L, TAB3, WASF1, H3-3A, PRKCD, GABARAP, UBB, U2AF1L4, CAPNS1, ACTN4, SEPTIN7, MAPK9, ATG14, IKBKG, PRKCQ, MYL2, JUN, RRAGC, H3C10, PIK3C3, TLN2, TRAF5, LOC102724594, ITPR1, H3-3B, AKT1S1, VDAC1, CYTH2, ACTR2, PIK3CA, CASP1, SEPTIN12, PLCE1, MDM2, IL1B, IFNB1, MYL5, ILK, PIK3R4, CGAS, PPID, MYL11, H3C12, PLCB1, GLMN, BNIP3, MYD88, GABARAPL1, ACTR3C, GSK3B, TRAF6, RNF31, PIK3CB, CXCL8, H3C7, ACTG1, CYCS, PLCD1, RPS6KB2, ATG5, PLCB4, BCL2L1, HK1, IL18, PRKCE, FOXO6, MYL12B, SEPTIN3, UBE2V2, SQSTM1, NFKBIB, NLRP3, DIAPH1, CUL1, MAPK8, RPS6KB1, ROCK2, RPTOR, RBX1, PIK3CD, BCL10, ARHGEF2, ITGB1, BECN1, PIK3R2, SRC, TECPR1, CAPN2, H3C6, UBC, HK2, UBA52, FNBP1, CAST, UBE2D2, CAPN1, WIPI1, UBE2D3, ATM, PLCD3, NFKBIA, BECN2, IRF3, UBE2D4, ARPC1A, RPS27A, RRAGA, PXN, PYCARD, CYTH4, H3C13, RRAGB, RIPK1, BTRC, VCL, RPS6KA5, H3C11, H3-4, MALT1, EGFR, WASF2, CRK, PIK3R1, IKBKB, RBCK1, BCL2, BAX, SEPTIN6, HKDC1, PLCB2, HCLS1, CYTH1, MAPK11, AKT3, MYL12A, CASP4, H3C4, PLCZ1, PLCG1, BCAR1, CD14, ARPC1B, RRAGD, SEPTIN11, SEPTIN9, ARPC5L, ARPC4, ITPR3, TRADD, TLR5, WASL, H3C1, H3C2, TP53, SKP1, UBE2NL, ROCK1, NAIP, NFKB1, MYL10, UBE2V1, U2AF1, ARPC2, AKT1, PFN3, TBK1, CD44, DOCK1, H3C8, TNF, ACTB, MAPK12, CHUK, CSF2, NOD1, AKT2, MAPK14, MYL9, ARF6, FOXO1, UBE2D1, ITGA5, RELA, SEPTIN2
